Paper: PMC12594522
Source: Rummagene, which extracts columns of genes from supplementary tables. Genes are given as human symbols even where the study used another organism, and not in the table's order.

Column: medgen-37-4-medgen-2025-2029.nxml-Table_1-Gene_s_affected
Genes (6): BAP1 DICER1 MAX MET TP53 VHL
